Paper: PMC7350744
Source: Rummagene, which extracts columns of genes from supplementary tables. Genes are given as human symbols even where the study used another organism, and not in the table's order.

Column: 13059_2020_2082_MOESM2_ESM.xlsx-T0_WT_and_KO_hESCs-KO-6
Caption: determine the identity of differentiated ARID1A−/− hESCs, single-cell RNA sequencing (scRNA-seq) was performed (Fig. **2**)  Additional file 2: Table S1. scRNA-seq genes expression profiles
Genes (2205): ACOT7, S100A10, KDELR2, CHAF1A, SCOC, BABAM1, GNG5, CKS1B, SCP2, NOP14, BAZ2B, ENO1, HK1, GLMN, COX8A, SAAL1, CTNNBIP1, MRPL3, PLEKHO1, NUP35, DTYMK, RPS26, CDH2, MRPL34, TMA16, PQBP1, BAZ1A, FAM76A, MACROH2A1, MRPL16, ORAI2, GAP43, CHD9, EIF4A3, RPL41, CCT5, MRPS23, GNL3, THOC2, ELOC, LUC7L, TSFM, APIP, WNT5A, RBMX2, EBNA1BP2, RNF182, RAB7A, MOB4, CYCS, HNRNPA3, MRPL36, CDC16, CHCHD2, SAMM50, FSCN1, B4GALT1, ATP5MG, BCAP31, PDLIM1, ATG4B, PSMD4, SLC25A3, EIF1B, KGD4, FSAF1, SERINC5, EBPL, PSMG1, WFDC2, PCID2, PSMD7, ANKRD11, MT-CYB, NDUFA10, SLF1, NOL8, MRPL42, NUP155, PPIH, EMC6, TOB2, QDPR, PTBP2, THOC3, PSMB5, UBE2L6, BCAP29, PLRG1, RBP1, PIGC, EEF1AKMT2, TRIM5, HTATIP2, TDG, HMGN5, RSRC1, MT-ND4, CDC5L, EMG1, DNAJC7, CLNS1A, SYT1, JARID2, SMC4, HCCS, DNAAF2, UBA6, ATOSB, HNRNPK, PLGRKT, SYNJ2BP, MRPS26, MDM4, SVIP, DDX24, UNC50, TMED9, PSMD6, MPG, NEDD8, MGMT, SAP30BP, UFD1, SRP14, CXADR, RNF34, CYBA, SSR4, NAA10, NIT2, CENPH, SALL2, SDHA, GOLIM4, CEP15, EIF2B4, CNBP, RABEPK, PYCARD, EIF3J, RABGGTB, RARRES2, BASP1, ANKRD40, LMAN2, RPL10A, PGLS, RAB5IF, MARCKSL1, CHD7, ARG2, RPN2, MT1G, MRPS22, YARS1, TSR1, EMC9, NUDT9, PRXL2A, NOP16, NCOA3, REXO2, STMN1, PFN2, HNRNPH3, MNAT1, GPATCH8, UBE2W, EXOSC1, OS9, CCT7, RPS6, DSTN, UBE2N, COX7A2, COTL1, ANXA3, BID, EEF1E1, TBCB, SLC35G1, SLC35F6, CHD4, GGH, COPS8, PLEKHA3, LDLR, EIF4B, YWHAQ, TPRKB, GSTO1, HELLS, ANXA5, TPM1, SPCS2, ANXA2, MLEC, BRD4, CCDC90B, SRFBP1, INO80C, TRMT112, DZANK1, SKIDA1, UBA3, DDR1, NR6A1, COQ2, NAA20, PSENEN, SFPQ, ARL16, MRPL51, ADSL, NUCKS1, UMPS, SBDS, MLF2, SLC25A5, RAP2B, HPRT1, TSPAN13, THYN1, LRRC4C, CMAS, RHOA, PCNA, ZNF518B, MRPS35, PARP1, LAMP1, DYNLT1, KRTCAP2, LPCAT3, CWC15, MCTS1, GPC4, CDC20, CHCHD3, ARHGAP5, PUF60, PFDN4, PPP1R1A, UROD, BTF3, LTBP1, MYL9, PIR, ETFA, CMTM6, SCFD1, EIF3L, ODC1, VRK1, OCIAD1, EPRS1, BLOC1S6, HAPLN1, EIF3A, CCDC43, RACGAP1, SAE1, HMGB3, FZD7, HMGA2, DPYSL5, RIDA, ISCA1, LITAF, CTSD, MTERF3, MVD, GTF2H5, HSP90AB1, BCLAF1, FAM222B, ATP5MF, COA3, TGS1, MPHOSPH10, HMGN2, GEMIN6, SPRING1, MRPL32, TMEM126B, HEBP1, C12orf57, SPINT2, SH3BGRL3, FIGN, SRSF5, YPEL5, DERA, RBPMS2, GCSH, ZMAT2, MRPL47, NT5DC2, CTDNEP1, MRPS11, H1-0, ITM2C, DHX36, MTCH2, RAB13, PRTG, SQLE, SNRPA, PSMA2, H1-2, CEP57, MYH10, PROCA1, COX5B, TOP2A, ACTN1, TMEM177, YIPF6, COPS5, EPS8L1, UGDH, RAE1, PCBD1, SFT2D1, CDV3, NAA35, TM2D2, NDUFS8, FRZB, ACBD6, WDR54, CALM2, TXN, TMEM106C, PPT1, KAT7, UQCRFS1, TRAPPC6A, DDRGK1, NDUFAF4, LEO1, PPID, EMC4, NDUFV1, PDZD8, SEC13, AIMP2, PABPC1, CAMK2D, TMEM97, MRPL45, SGO1, WBP11, DCAF7, PTMA, SDHD, NDUFA5, ZWINT, EIF2S1, SC5D, MRPL43, MT2A, TAGLN, ILF3, ECI1, GET3, MDH2, PWP1, ARL4C, VBP1, ZNF770, ALG8, C9orf78, MORC2, POLR1F, ACTR2, GTPBP8, PPIA, SYT11, KPTN, SHF, CHCHD1, EXOSC3, DDX46, MARCHF6, YWHAE, CSNK2B, TMEM59, DCLRE1C, FABP5, SOX1, MRPS7, RPSA, ERH, H1-3, SEC14L1, TSPAN3, SMIM19, DYNC1I2, RPL7L1, ADAM19, RPS15A, RIOK1, FAM3C, IGF1R, PKM, RTN1, RDX, CCT6A, EXOSC4, CLIC1, ZNF24, RAP1A, SDCBP, COPE, UCHL3, LIX1, BAHCC1, MGST1, SYT14, PSMB4, CCNH, DBN1, PPP1R12A, PDPN, SLC12A2, PRPF40A, GPN3, SLC25A37, RABAC1, CCNDBP1, PBDC1, IMP3, SLU7, USO1, PIP4K2A, EIF5A, SRGAP3, RFC4, DCTN2, TRAP1, TUBB2B, THOC7, BEX2, WSB1, NME1, BLOC1S2, TRMT6, PSMA7, PPM1G, NSDHL, NDUFB6, EAF1, NDUFA9, RCN2, NDUFA6, UQCR10, C12orf76, RNF114, RNF24, SNRPG, SRI, PRMT5, SF3A3, RAN, GOT1, CEMIP2, RBX1, RBBP4, PYCR1, AK2, CCND1, GNPDA1, C11orf58, NOL7, TUBB6, ILF2, CECR2, EIF4A2, PLTP, UBXN4, NASP, ZNHIT1, MTCH1, SLC2A3, PSMB7, PDGFA, DDX5, ELAC1, PDAP1, SRSF10, EYA3, CAPZB, BLVRB, COPS6, PRIM1, CNOT2, EMC2, DNAJC9, BFAR, PGD, HSPH1, FNDC3A, RNF187, ZNF121, RPS27, PSMG2, TSPAN6, BCAS2, HES1, NUFIP2, SEC22B, C3orf38, TUBG1, NDUFV2, XRN2, MRPS33, ADH5, SH3BGRL, ACAA2, ENC1, RTRAF, RTN3, PDCD6, RAC1, H4C3, PIKFYVE, CERT1, ORC4, LAMA1, MPHOSPH8, MAF, CRBN, RND2, DUT, ARPC4, MRPL19, AKAP9, MRPL13, MRPL28, CPE, DYNC1LI2, TCEAL8, HNRNPDL, ATRX, DNAJC21, RIOK2, B3GAT2, VDAC1, WDR3, ACTR10, CDK11B, SEC63, ZNF106, NELFE, PPP4R2, PA2G4, NUDT16L1, TMEM18, DRG1, SFRP2, MARCKS, RNASEH2A, RRBP1, GAR1, ACTR6, MRPL15, ZNF428, XRCC5, PAFAH1B2, DYNLRB1, ATP5PF, LARP1, TOX3, KRAS, HDGF, DNAJB1, RHOT2, RBBP6, MRPL44, CCND2, PPP1CB, RPAIN, CENPW, AKAP12, DMAC1, GPN1, ATP5F1A, PDCD5, PSMC3, MRPS25, CNN3, TFAP2C, EXOSC8, HNRNPA2B1, RPL3, GRHPR, HNRNPA1L2, NSA2, NDUFS3, SMIM15, AAMP, LAPTM4A, ZNF521, NTM, TIMM8B, CTNNAL1, DCPS, NBDY, CD24, UQCRQ, METTL2A, THRAP3, CCNC, ZFYVE21, EIF4A1, PFDN6, PIM1, MT1H, GAPDH, SLC39A6, WDR12, MEST, ACP1, HEXIM1, ZMPSTE24, UTP4, PMPCB, MRPL27, UBE2V2, TMEM41B, MGST3, SUCLG2, SPC25, GPATCH4, DTD1, GSK3B, ZC3H15, RSPO3, PLAAT3, CIRBP, NDUFB2, LHX2, DDX41, TIMM13, CISD2, ATP6V1D, VDAC3, DPM1, MRPS30, R3HDM2, EEF2, POP4, ARF4, NDUFAF2, THAP5, SNX17, LAGE3, CCDC25, COA6, TIMCC, CFAP95, PSMA3, TUBB4B, RNF181, SNRPD3, TAF7, ATAD3A, RTCA, PTPRD, NUF2, ATP5F1D, DYNC1LI1, EZR, MAGOH, ODF2L, PDCD2, MAPRE1, STRAP, RAB11A, CLINT1, APLP1, RBM3, TPM3, CACYBP, NDN, PYM1, DESI2, GLI3, AMD1, HAX1, CENPE, DRAXIN, NDUFB1, PUM1, SDC4, CUTA, COX7B, HSP90B1, FNDC4, HDHD2, TPM2, CTTN, FKBP4, SMARCC1, GAL, SAR1A, OLFML3, CLDN6, HADH, HSPB1, RANBP1, CHP1, HAUS1, KDELR1, ARL2, MRPL49, PSMB3, SNRPF, FIS1, SOX4, WTAP, ATP5PD, PDLIM7, EPCAM, GMNN, MRPL17, KHDRBS1, PINX1, ZC3HAV1, RSKR, CCT8, DNMT3B, VIM, CALD1, PMAIP1, SEC11C, MRPS18C, CIAPIN1, TK1, MED21, BCCIP, TMED10, CKS2, MT1E, CDC42SE1, NUCB2, SF3B6, RTF2, MRPL24, SSR1, NDUFS6, MAGOHB, NUDC, HOOK2, AIMP1, CCNB1IP1, HNRNPA1, POLR2F, HECTD2, MRPL9, PSMC4, RBM8A, PDHA1, NUCLEOLIN, RBM17, HP1BP3, DAAM1, NDUFA8, WDR77, MRPL41, CCT3, SUCLA2, PRKAR1A, NUP93, NDUFS7, NOC3L, ATP1B1, NUDT1, ESF1, HSPA5, AP2M1, MT1M, FKBP8, UBE2H, ANKRD10, RAD21, TFAM, NDUFC1, HNRNPC, SUMO2, MYC, CIRSR, SSB, ZIC4, DBNL, ISOC2, MRPL46, GSKIP, FKBP1A, RFXANK, AP1S2, PSME2, AIFM1, CFAP298, PERP, UBE2T, CRK, SLTM, TDP2, CFAP36, NDUFS1, ERGIC2, PLCH1, LARS1, MAEA, PPIB, SUGT1, PDIA4, TSG101, UBAP2, CNMD, NUDT21, EIF3M, NAP1L4, WDR18, FTL, HNRNPF, PTTG1, HNRNPR, ARHGAP35, COMMD1, PHB2, DENND10, NSFL1C, CNTNAP2, RGMB, NHP2, NFU1, TLE3, CSDE1, PPA2, CZIB, PSMD1, PSMD11, EIF1AD, COX5A, AUTS2, SNW1, DYNLT2B, WDR33, KARS1, FAM229B, BAX, OLA1, DSN1, RAD51C, IL17RD, IGFBP5, TCEAL9, H2AC6, VPS72, FH, OCIAD2, MRPL37, UTP11, PTGR1, DERL2, ITSN1, PSMD2, TNPO3, RCHY1, RFC2, GRPEL1, TERF1, CDK5RAP3, TFPI, SPP1, SRRM1, VPS25, MRPL58, CPNE3, RCC1, ATP5IF1, EAPP, ATAD3B, PTN, FASTKD4, RNF130, PSMD14, PGRMC2, MBIP, TKT, NONO, TLE4, PON2, SDK2, SYPL1, SMC1A, NPM3, MYL12A, CASP2, PRDX2, ERP44, TMEM205, RNF146, RHNO1, CTNNBL1, KYAT3, TPMT, FTH1, CDKN1C, ATP5MC1, MAGED2, PPIG, MITD1, TMBIM6, SNRPD1, EVL, ZFAND6, CHMP4A, UBE3A, PDCD10, MRPS31, FDPS, SPATC1L, SYF2, SACS, MRTO4, NDUFB7, PRR4, NRP2, MTX2, DDX18, USP14, KIAA1143, LRPAP1, COPS3, SSR3, MORF4L1, CNIH4, TECR, TENM3, NOVA1, DMAP1, SDHC, DDAH2, THUMPD3, APOO, VRK2, LSM12, ME2, OTUB1, EIF3H, LDHB, USP48, LARP7, CETN2, ERGIC3, NEFM, DDX39A, POLR1H, NOL11, GIGYF2, EWSR1, BZW2, FUBP1, VDAC2, SYNCRIP, FBLN1, ADD3, NICOL1, HSPA4, PRPF31, LEPROTL1, ACADM, N4BP2L2, SSBP1, LYPLA2, PDCL3, ID3, UQCC2, ATP5F1E, ATP6AP2, TIMM17B, SLC25A4, SEC11A, SELENOK, EMC3, DNAJA1, RNH1, RUVBL2, EMC7, ENY2, FLRT3, INSR, TATDN1, BPTF, PNRC1, RNF5, CBX6, RNF126, ALDH7A1, INO80E, MXD4, S100A11, CALM3, PLPP2, CAMTA1, PPP2CA, POLE3, AXL, HDAC1, UTP15, TALDO1, TMSB4X, U2SURP, PSIP1, RTN4, NDFIP1, IRF2BPL, LAS1L, ATP5MJ, ADNP, TXNDC9, TIMM8A, MCM7, ARPC5, LUZP1, SEPTIN11, RPS20, ABCE1, HSP90AA1, FRG1, MSRB2, MRPL1, CSRP2, PHF23, CTSV, PSME1, PSMC6, CYB5A, GNAI3, PLK1, PEBP1, RPL15, SEPHS1, PRDX4, COMMD9, TIMM23, SUCLG1, RPS27L, CDK5RAP2, MEIS3, SS18L2, ATP5MK, RPL4, H3-3B, SNRPE, CREM, SMAP1, TCAF1, DYNLL1, PSMD13, PSMC2, UCHL1, LAPTM4B, PHAX, RASSF3, MRPS9, PTOV1, HLA-C, SNAPIN, LYN, TMED2, UBB, DHX29, DKC1, RAB10, SUMO1, SPARC, SOX2, S100A13, H2AJ, PPP1CA, CSTF1, GINS2, LYRM1, TIMMDC1, CHCHD10, COX7C, TRAPPC2L, EIF4EBP2, PRPSAP2, CENPK, RPF2, SRSF7, SMIM26, MRPS10, PGRMC1, CHCHD6, GADD45GIP1, TUBA1A, NUDT5, SCG3, ARF1, RSF1, PHGDH, RER1, NQO1, PKIG, SCD, DCTN3, NSMCE4A, APOE, PSMA4, SIRAL2, KRT18, NDUFA12, JPT1, CDKAL1, STX4, GSTP1, PSPC1, HSPE1, CCNB2, IQCK, LUC7L3, SPAG7, ARL1, GLO1, FUNDC1, CCNG2, CLSPN, DDX23, DNAJC15, IGDCC3, TPR, DFFA, UBA52, ZNF219, RPS18, OSTC, GRID2, ACOT13, LLPH, KRT8, TMEM14C, NVL, DDOST, SFXN1, ERG28, YIPF3, RPP40, COQ5, POLR3K, ELAVL1, YIF1A, ABT1, PITX2, MFAP1, SNX6, MRPL4, SMC6, RTF1, GNL2, CPSF6, DSCC1, POLR2K, UBE2M, CIB1, SCCPDH, TOMM40, SSR2, MED31, ZFR, KIF5B, CD59, CIAO2B, SURF2, TIMM44, SRPK1, SRSF9, PSMC1, HACD3, WDR83OS, ISCA2, NDUFA13, BUD31, FEZF1, NRBP1, MAP2, APLP2, ST13, USP34, ITPA, NACA, AIF1L, RAMAC, ST6GALNAC5, METTL13, PCDH7, RBPJ, GET1, GOLPH3L, NUP37, FOXB1, PRDX6, NANS, CCNI, RPP30, SINHCAF, EIF1, TLK1, FAM162A, EIF3F, HAT1, UBE2C, ZCCHC17, C1orf35, HIKESHI, H2AZ1, RSL1D1, RUVBL1, QTRT2, FAM50A, ACTB, RPS4X, ACAT1, POLR2G, BEND5, DPCD, FEN1, BANF1, BIRC5, SLC39A1, PAFAH1B3, DNTTIP2, GDI2, IDI1, KNSTRN, MRPL12, AARS1, ALKBH7, TNIK, ARL6IP1, DNAJB11, BEX4, PTMS, CTSL, SEMA6A, ACTG1, NUSAP1, AURKA, BSG, FAHD1, CBX1, GREB1L, CDK6, SWAP70, MTREX, HMGCR, PMPCA, DPY30, GHITM, GLG1, PGPEP1, ATP5F1B, NDUFAF3, ANXA7, RBM42, DNAJC8, KLHL7, ZFP42, PRPS2, PDHB, MRPS21, SRPRB, CSNK1A1, RPE, CUEDC2, HDAC2, LMBR1L, LAP3, AURKAIP1, MRPL18, NOP10, TRAPPC1, HNRNPL, CHMP2B, PPWD1, EIF2S3, SIX3, CHMP1B, FIP1L1, ABCF1, TIAL1, ARHGEF35, CCDC14, C8orf76, ZIC2, PITPNB, RNF20, ATG3, DDX1, PNISR, EIF6, ELOVL6, BAZ1B, RPS15, NDUFA11, RSU1, SRPK2, MCM3, CDK7, KRT10, AATF, COX4I1, CALM1, GTF2F2, TUFM, SAP18, BEX3, CDO1, PPIL4, MLLT3, YWHAZ, DPYSL3, FERMT2, USP8, CRABP2, RPL10, NOPCHAP1, LDHA, RARS1, CEP290, NIP7, HSD17B10, ADK, GANAB, HMGN1, CRB2, TSEN34, RRS1, MAD2L1, RPL7A, PEPD, IDH3B, TMCO1, ATP2B1, PLS3, CRABP1, OIP5, SHROOM3, CCDC28B, LAMTOR4, KRR1, ZFP36L1, SRP72, MED30, SKA2, APRT, KMT2E, PCNX4, TXLNG, PPIL1, CAP1, ESRP1, AKR1B1, MRPS2, PRKDC, CHST9, SNRPA1, RACK1, VPS28, PGGT1B, RPL22L1, AHSA1, MT1X, BUB3, ATRAID, CALB1, SON, RRP1B, MRPL39, RAB2A, UBE2I, CYB5B, LETM1, DNAJB6, ATP6V0B, PSMB2, PCTP, TSLIG3B, LPIN2, MRPL21, TUBA1B, RIF1, CENPM, EBP, PARK7, NCAPG, SREK1, HARS1, ARHGAP18, DNAJC2, PDIA6, NSMCE2, CHMP2A, PHPT1, MRPL50, BRI3, NDUFB8, SLX9, GRWD1, IGFBP2, HMGB1, CDC123, QPRT, TMEM50A, SRP9, RBM25, SIVA1, NDUFB11, ARL3, MRPL52, POLR2H, RAB18, HIBCH, CADM1, TSPYL1, MRPL54, HJURP, MAPK10, HSD17B4, VPS37A, TMEM33, TIMM10, CWC27, BTF3L4, SOD1, EDF1, EIF3I, MTA3, PIF1, AP2S1, COX17, SELENOH, LSM8, ZNF622, ACTR3, SNRPB2, HESX1, DCUN1D5, RO60, NEMF, POU5F1, CPSF4, C1orf54, UBE2A, VPS29, TYMS, TPGS2, CISD1, ANAPC13, TMEM70, MRPS15, RFC1, NDUFA2, UQCRC2, UTP18, MRFAP1, SIPA1L2, ZNRD2, TUBA1C, NME4, NDUFB10, HPF1, RAD50, TRIP10, COX6C, GPX8, GRHL2, OTX2, ECHS1, TCF7L1, SOX5, VCL, LBR, CHORDC1, C6orf62, GNAS, PPP3CA, FYN, ID1, ARPC3, NSMCE1, PUM3, CCDC51, MALSU1, TMEM14B, TM7SF2, COL2A1, LYAR, NTMT1, ZFHX4, ECHDC1, PHKG1, CLTA, SET, XBP1, PFDN2, NAE1, POU3F2, SRP54, PSMD12, GAN, CCNB1, SLBP, HNRNPD, SCAND1, HSD17B12, P4HB, DUSP6, SUPT16H, RNF168, KIF4A, LRRC75A, RPL9, SLC35B1, YPEL1, ATP5MC2, H3-3A, ALDOA, MRPS18B, CMSS1, RPS3, CPVL, DPH3, SHTN1, NOL10, EZH2, SKP1, ZC3HC1, SNX2, TPM4, SNRNP40, GLOD4, KIF21A, PPA1, ROMO1, PRMT1, GGPS1, SMARCA4, CKB, UPF3B, NPC2, PHF6, CSE1L, NDUFAB1, TMSB15A, UXT, ZNF326, FEZF2, HNRNPM, PAIP2, ZFAND5, TXNDC12, DNAJC17, SRSF3, ATP6V0E1, TRIM59, DSEL, HMGCS1, PHTF1, ACTL6A, GOSR1, MRPL22, SAFB2, PRPF38A, SDHB, TP53, MACROH2A2, PCBP2, PAICS, NGDN, DCTN6, EXOSC7, SNCA, CFL1, PRR13, MYL6, FKBP3, DHRS7, PCCB, CDC42EP3, BCL10, HNRNPH1, L1TD1, SDAD1, BRIX1, HMCES, MORF4L2, MRPL48, TUBB, TRA2B, UPP1, TGIF1, CNOT9, DDX56, SNRPC, PLIN2, ZNF664, DARS1, RSL24D1, TMX1, FAU, SREK1IP1, BUD23, UTP14A, CENPF, B3GNT7, SRSF11, SART3, IMPDH2, BDH2, ECSIT, ATP5F1C, LSM4, GALNT7, PSAT1, APOC1, RTCB, ZFP90, DNAJC1, UBXN1, THOC1, ARPC1A, PSMB6, USP10, BTG1, H2BC11, TRIML2, RPL26L1, ARLN, PNRC2, EXOSC5, TRAPPC4, MRPS34, ORMDL2, SMC3, ZIC1, TAGLN2, CBR1, TPBG, HLA-E, RPS7, CASP6, DST, CPNE1, ABRACL, YBX1, SCPEP1, PNO1, ERP29, CCDC47, PAN3, DDX27, EIF5B, SWT1, RPLP1, PPP1R7, EXOSC9, VSNL1, SF3B1, PHB1, CAPZA1, LTV1, IFT25, MYDGF, UBC, CARMIL1, MYL6B, PPP4C, ACAT2, DMD, ATIC, TXNL1, PSMD8, MRPL11, UTP6, PAK1IP1, HADHA, MFF, ECI2, SF3B4, TMED1, NEU1, YTHDF2, LAMTOR2, GCA, PRKRA, ALYREF, COPS4, WBP4, NOLC1, SDF2L1, COMMD4, ZC3H13, PRPS1, NDUFS5, MESD, UBE2B, TMEM258, ATOX1, SEC61G, PRDX5, THOC6, NDUFB4, HMGB2, RPS11, DOCK5, GLRX3, CCAR1, CITED2, CNN2, UBE2S, PSMG3, PSME3, PSMA1, RRM2, ADSS2, TMX2, TCF4, REEP5, CAPZA2, SLC25A6, NDUFB5, USP11, SUB1, CASP3, VSIG10, NMI, MPHOSPH6, SLC35F2, MSH6, SOX3, ZNF462, SMIM3, MED4, KNOP1, LAMTOR5, NSD2, FUNDC2, CDK1, DBI, SNRNP70, TAX1BP1, UGP2, SCGB3A2, TAF9, STIP1, TMEM237, UBE2L3, PHKB, UFC1, NTPCR, GTF2A2, BOLA3, DAD1, AKAP8L, UQCR11, TNRC6B, ADRM1, STRN3, MDH1, MIDEAS, SKIC8, ARID3A, NUBP1, SF3B5, UBL5, PRDX3, AP1M2, DDX17, RPL11, ZFP36L2, PSAP, B2M, SIX6, CDK9, EIF5, ADI1, UCHL5, DDT, RCN1, PIN4, SKIL, MSI1, GTSE1, TMEM126A, TBL1XR1, RPL13A, MKI67, MMADHC, SEPTIN7, MICOS10, CNKSR2, TIMELESS, CD63, TTC1, GABARAPL2, CYC1, PPP2R1A, PCNT, ANP32E, PIN1, YWHAH, BUB1, FANCD2, FUCA2, TFDP2, GFUS, MKKS, ORC6, HIGD1A, LCMT1, PTGES3, TIMM17A, MED19, MRPL2, NPM1, ENOPH1, GGNBP2, ATP5MC3, MIF, DHCR24, CTNNB1, RAD17, RAB8A, CDK4, KIF20B, DCAF13, MT-ND5, ATP6V1F, TEX30, OGFOD1, TOMM22, CDC37, PPP2R1B, FEZ1, HSPA9, HINT2, PPAN, LSM5, MAP7D1, PGAP1, XRCC4, POLR3G, KIDINS220, RNASEH2C, GPS1, SOX11, BEX1, ZEB2, TRIP6, COPZ1, ATP5PO, CDC40, FBXO2, EIF4E, VPS26A, PEG10, SNRPB, KDM5B, AURKB, VIPR2, CALR, CFAP92, CACNG8, TSLIG3A, DNTTIP1, EIF4EBP1, MICU2, LSM6, MANF, DNAJC3, SDC2, DLD, EID1, ZNF32, SERPINH1, NES, TXNDC17, LTAP1, SPTSSA, MEX3A, C1orf56, GSPT1, CMTM3, G2E3, PMF1, PES1, C1D, FABP7, PTRH2, TSC22D1, IK, NUDCD2, CALU, RPA3, MYL12B, EFNB2, ADGRV1, TRMT10C, NDUFC2, MTX1, ENPP1, ZBTB10, FGFBP3, NOP58, RRP9, PGK1, SGO2, SELENOS, CSNK2A2, SLC29A1, UCKL1, UQCRB, KTN1, SMARCB1, ETF1, CBX5, SLIRP, RPS2, IFT22, RAB1A, ID2, CARHSP1, MZT1, IFITM3, COMMD10, GEMIN2, POP7, ACLY, CCDC160, CDKN3, TCEAL4, BRD3, LMO4, EIF2S2, PSMB1, CENPU, ARL6IP5, ESD, GIGYF1, SUDS3, SEC61B, LZIC, MRPL20, FST, MAP1B, SHMT2, IDH1, SLC71A1, ARPC5L, VAPA, NUTF2, MOSPD3, SNU13, SSTR2, YWHAB, TMED4, SLC3A2, MPDU1, RPF1, SFRP1, CD320, MIS18A, H2AZ2, POLR2C, ALG5, TUBB2A, ATP1B3, YIPF5, ZNF738, PSMC5, TAF13, ARHGEF10, FNTA, RSRC2, SMS, ITM2B, FDFT1, NOSIP, SETD5, RBBP5, DDX52, UBE2G1, DDX42, FARSA, DDX6, CSTB, MRPL10, MEAF6, PBRM1, HINT1, FLVCR1, BRMS1, NOP53, FABP3, LSM2, HSBP1, GPR161, PSMA5, DCTPP1, CHMP5, MDK, SELENOF, SLC38A2, CCT2, FASN, NDUFB9, NFYB, HMOX2, HSPD1, MAP1LC3B, WDR1, CDCA7, DNAJA2, PFDN5, DDX21, NAA15, UQCRC1, NCOR1, WEE1, CCNG1, ILK, NCAPH, ASF1A, CCDC86, EIF3K, HSPA8, YEATS4, KPNA2, AK6, GTF3C6, ATP5PB, WNK3, MIX23, PPP1R14B, TMEM47, ECH1, BROX, CD9, RPS19, TARS1, DHX15, SEC62, TBCA, CCT4, RPA2, MRPS18A, PGAM1, PITHD1, DCUN1D1, COX6B1, CAND1, POMP, PPIE, RRP15, EIF3G, CLDN7, MTDH, MPC2, RPL5, DLGAP5, LSM3, ATP6V1E1, MRPL14, FUT8, RPS13, ETFB, DNMT1, MT1F, KIF22, PARL, TOP1, PRDX1, NDUFB3, DIMT1, ZNHIT3, DEPDC1B, COX6A1, G3BP1, XRCC6, ASAP2, FZD2, CCDC12, JADE1, EPHA4, CDH6, RALA, RNF115, ZC3H4, EIF3D, KRT19, NIFK, NLGN1, NDUFS4, SNX4, COL4A6, POLR2E, GTPBP4, TSLIG1, ID4, DTX3, NDUFA1, SYNE2, RBM7, ABI2, CTSC, ATXN10, TOMM7, COXFA4, PTPRS, ATP6V1G1, DCBLD2, LAMTOR1, IFITM2, HMMR, POC1A, EEF1B2, SNRPN, LSS, VCP, SERBP1, PEX19, TOR1AIP2, NCBP2AS2, PRSS23, TCP1, WDR46, AUP1, ATP5ME, APEX1, NDUFA3, RBMX, SVIL, MRPS14, AHCY, SMC2, TTC3, UQCRH, HNRNPU, CANX, PFN1, PIH1D1, WDR74, RNF145, SNRPD2, C1QBP, CLDN10, HLA-A, NARS1, SRSF6, CDC73, DHCR7, MIS18BP1, CEBPZ, EIF2B1, HOOK1, PNKP, CFAP20, POR, FXYD6, MSH2, TRIAP1, C14orf119, NSL1, TMEM208, MRPS6, CA11, TRA2A, CDC42, PDIA3, BLMH, PCMT1, EEF1A1, LSR, TAF11, MRPS12, CARS2, NTHL1, MED10, UCK1, SPCS1, SERPING1, PCLAF, ILKAP, TPI1, HABP4, CAST, TPT1
